Gene lists read by software from the paper's tables and supplementary files (Rummagene). Names were converted to human gene symbols, whatever the organism studied; row order is not kept.

Genes (6): ABCG2 FCGR2A DECR1 NCF4 CYP3A5 RAC2
Column: oncotarget-08-58292.nxml--Variable

Paper: PMC5601652
